Gene lists read by software from the paper's tables and supplementary files (Rummagene). Names were converted to human gene symbols, whatever the organism studied; row order is not kept.

Genes (8): AMFR G3BP2 ITGB2 LAP3 QPCT RABAC1 TPSB2 TRIM22
Column: fcvm-11-1414974.nxml-Table_1-Exposures

Genes (317): ACSBG2 ALDH1A1 ALKAL2 ALOX15 ALOX5AP ALX3 ALYREF AMFR AMOTL2 ANKRD23 ANXA3 ANXA4 ANXA9 AP3S1 APOE ARF1 ARHGEF3 ARNT2 ASB11 ATP8B4 B3GALT2 BCL2A1 BMPR1B BNC1 BNC2 C16orf54 C19orf33 C1QC C1orf105 C1orf174 CA9 CARNS1 CBLN2 CC2D2B CCDC170 CCR2 CD1D CD1E CD200 CD28 CD46 CDH13 CDH3 CEP83 CFD CGN CHGB CHIC2 CIAO2B CLC CLDN1 CLEC10A CLEC4A CMA1 CMKLR2 CMTM2 CNGA1 CNN3 COG3 COL15A1 COTL1 CPA3 CPA4 CPNE2 CRHBP CRTAM CSDC2 CSF2RA CSF2RB CSRP3 CST6 CTSS CXCL12 CXCR2 CXCR4 CYB5R3 CYP4F3 DDR1 DEPDC7 DHRS9 DISP1 DMKN DRAP1 DSC3 EAPP EFNB3 EPAS1 EPB41L2 EPB41L3 EPCIP EPHB6 ETS1 EVI2B FAM110C FAM216B FBLN5 FBXW12 FCER1G FCGR3A FCGR3B FCHO2 FCN1 FHL2 FLI1 FLRT3 FMO2 FMO3 FPR3 FRZB FYB2 G3BP2 GABARAPL2 GAPT GDI2 GGTA1 GIMAP6 GLIPR2 GLUL GNB2 GPM6A GPR160 GPR34 GRAMD1C GSTM5 GUCY1B1 GZMA HCK HJV HLA-DPB1 HLA-DRA HNRNPH2 HOOK1 HPGDS HSD17B11 HSP90AB1 HSPE1 HTR2B ID1 ID3 IER3 IFIT2 IGFBP3 IGSF5 IGSF6 IL18 IL1R1 ILF2 ITGA4 ITGAM ITGB2 ITM2A JAM3 KCNT2 KDR KLK11 KLRC3 LAP3 LAPTM5 LBH LDAF1 LGALS1 LIX1L LRIF1 LRP2 LRP4 LRRN4 LST1 LXN LY96 LYN LYVE1 MAD2L2 MAL2 MAP3K1 MARF1 MEDAG MGAM MGARP MITD1 MNDA MOB1A MPC2 MPEG1 MRPL54 MRPS6 MS4A2 MS4A4A MS4A7 MSLN MSR1 MSS51 MT-CO3 MTFMT MUC16 MYO5B MYO5C MZB1 NAIP NALF2 NCF2 NHERF1 NHSL3 NLGN4X NMU NPC2 NRAP NSG1 OSBPL11 OST4 P2RY13 P2RY8 PCDHA1 PCP4 PDE8B PDGFD PDZK1IP1 PFKM PHLPP2 PHTF2 PIK3CG PILRA PKHD1L1 PKIB PLA2G7 PLAC8 PLEK2 PPBP PPIB PPIL1 PPL PRG4 PROK2 PRR15L PRR9 PRXL2C PSMB3 PSMC3 PTPRC PTPRZ1 QPCT RAB8A RAB8B RABAC1 RAC2 RAMAC RBX1 REST RGS18 RNF166 RNF182 RPL38 RSPO1 S100A10 S100A12 S100A4 S100A8 S100A9 S100P SBSPON SCAND3 SCN7A SEC11A SECISBP2L SELL SERPINA1 SGCE SKIC3 SLC16A9 SLC26A9 SLC28A3 SLC4A4 SLC51A SMS SMTNL2 SNRNP40 SNX7 SOD2 SPIN1 SPOCK2 SRGN SRPX SUPT16H SUSD4 SYNPO2L TCEAL2 TCIM TFEC TGFBR2 TGM1 TLR4 TLR8 TMED2 TMEM176A TMEM256 TMEM272 TNFRSF17 TPSB2 TRAPPC5 TRIM22 TRNP1 TSC22D3 TUFT1 TXNIP TYROBP UBE2M UNC45B UPK1B USO1 UTS2 VIM VNN2 WASHC2C WIF1 WT1 XCL1 ZDHHC20 ZNF675
Column: Table1.xlsx-Table_S1-Table_S1_-_DEGs_in_AF_samples

Paper: PMC11269132
